Source: Rummagene, which extracts columns of genes from supplementary tables. Genes are given as human symbols even where the study used another organism, and not in the table's order.

Genes (8): KLF4, FBXW7, FOXO1, PTEN, REST, SUZ12, ZMYM2, G6PD
Column: fimmu-16-1602752.nxml-Table_1-Substrate_Pathway_activation

Paper: PMC12222146
